Gene lists read by software from the paper's tables and supplementary files (Rummagene). Names were converted to human gene symbols, whatever the organism studied; row order is not kept.

Genes (15): APC, BMP2, BMP4, DLL1, FGF22, FGFR1, FGFR2, GLI1, HES1, ID1, LGR5, NOTCH1, NOTCH3, SMAD6, SOX9
Column: biomolecules-15-01560.nxml-Table_3-Gene_Name

Paper: PMC12650619
